Paper: PMC5470989 (part 11 of 11)
Gene lists read by software from the paper's tables and supplementary files (Rummagene). Names were converted to human gene symbols, whatever the organism studied; row order is not kept.

Column: oncotarget-08-34534-s017.xlsx-high_grade_low-Genes_exclusively_downregulated_in_high-grade_cancers_compared_to_low-grade_cancers_in_a_single_cancer_type
Caption: Moreover, we identified a number of genes exclusively dysregulated in a single cancer type (**Supplementary Table 31**)
Genes (2148): ANKHD1-EIF4EBP3, GSDME, JAKMIP3, TBX6, CLBA1, HK2, IFT88, TOM1, LARGE1, ZNF223, EPS8, PCDH19, TSPAN11, GAREM1, CCDC170, MTSS2, CRYBA4, RSPH3, SULT1A1, ANTXR2, ANKS4B, KCTD11, PHACTR3, APOBEC2, GPR157, DGLUCY, KRTAP4-1, SUOX, VPS37B, KNDC1, MTUS1, DGAT1, GLTPD2, LIMD1, CST6, ART3, FRMD3, D2HGDH, RGS7, GNPDA1, SLC7A9, SH3GLB2, TREX2, CYP2A7, COLQ, CYBA, LCE3A, B3GALT4, MAP10, FAM81B, PRPF40B, ASTN2, ARPP21, SRSF8, ZFPM1, NPC1L1, VWA5B1, PYM1, UQCC5, KBTBD11, GGTLC1, CEP126, APOBEC1, DNASE1, DNAI2, SLC16A5, USP53, CCDC33, LYVE1, CATSPER3, PRICKLE4, GALNT12, DNAH12, SLC2A9, TRPM5, GPR146, SPMIP8, DNAJC15, CPEB3, ARHGAP23, C2orf72, NLRP10, CORO2A, CCDC106, ACAA1, ZNF253, KIFC2, SCGB1A1, CCDC39, MTRES1, ZNF396, IL19, AZU1, R3HDML, PPIB, GLUD2, RPS28, CXXC4, GTF2IRD2, ANKS3, QRFPR, DOK6, PLK5, LUC7L, CCL27, RGS12, ARHGEF15, ANKRD40CL, PPIP5K1, SCGB1D4, MGMT, ARHGEF4, RPL3, GMNC, KCNK5, SHROOM1, NUDT18, TEKT1, KRT5, CLCN3, KLK9, EFHC2, ARHGAP6, SEMA6D, PDE11A, IL18, SMAD6, PRRT1, SCN5A, ADCY4, PTCH1, GOLGA8B, NHSL3, GRAMD1C, SHC2, HAL, SPRR2G, CBLN2, RS1, PLB1, NGB, POLR2J3, LINGO4, CFC1B, FAM193B, SERPINA9, TLX1, ZNF141, FAM169A, LRRC4B, SLC34A3, TGFA, ABCA7, CFAP96, SLC22A5, EOGT, NPIPB3, TXNDC17, ENGASE, RPL34, SPMIP6, GPR26, WFIKKN1, HABP2, ZNF211, MAP2K6, ALG13, FHL2, ANKRD50, RBM44, SLC38A2, TXK, TFCP2L1, CABP1, THSD1, KCNK7, NUDT8, MYH14, MBP, SNX14, CSAD, LYLDT1, PCBD1, CALHM1, AKR1C4, BICD2, CDC42EP5, MCF2L2, CYP2A6, KCNC2, CPNE2, STK32A, PCSK4, SAMD11, METTL26, TINAGL1, THEM5, ZSWIM5, RACK1, SPATA31C1, ENAM, ATP2B3, FHL5, OLFM3, NEK10, ZNF276, TRIM55, ALKAL1, CFAP299, YBEY, TMEM174, PHLDA1, AKR1D1, SEC14L5, MAP3K19, MAPK8IP3, GDPGP1, GALR1, ANXA11, FOXP1, PRSS8, ZNF345, PGBDF, ANKRD13D, CA6, MEIG1, CHRNA10, IGSF5, GPCPD1, WFDC6, CPLX3, LCE3C, TSLP, HSD3B2, TAX1BP3, NUP62CL, BORCS7, GASK1B, DUSP23, MORN5, TUBA4A, ADAMTS13, ZDHHC22, CPXCR1, SEMA3G, BCAN, RNF125, MRAP2, MUC6, SGSM2, C4orf33, ITGA3, TTC29, SLC17A6, GDAP1L1, HDAC11, NADSYN1, TDRD6, SPACA9, RGR, SAMD10, F13B, ZBBX, DYDC1, ARHGAP27, NEK8, POC1B, ORAI3, HBA1, DIRAS3, JMJD7-PLA2G4B, HAO1, KCNIP2, GABRD, LCE1C, FCHSD1, KLK2, RNF43, ZNF658, CTNNA2, MINDY1, LRRC70, ATP6V1C2, LFNG, ALPK3, MANSC1, CITED4, F10, C5orf52, LIPK, HES6, AADACL2, KCNK10, CAB39L, P2RX6, MPST, NTRK2, HEBP2, IP6K2, STOML3, HEPN1, GPER1, SLC6A1, IFI27, SRSF5, OR9K2, TRPA1, AGAP4, DEFB103A, PDE4D, NLRX1, ABCB11, AHSG, GSDMA, SLC6A8, SAT1, FRMPD4, SLC22A1, PALMD, GLYCTK, FLG2, TP53, LRRC26, ZNF248, DRD5, BNIP5, SIAE, PORCN, ZNF823, SNX22, RAB40A, GATA2, CHMP4C, ZNF799, CFHR2, RALGPS1, ARG2, CARD10, PPARD, ZNF219, OSCP1, PRLHR, CADM1, PIERCE1, MEGF11, HOXB1, C8A, DNAAF6, SLC25A18, PTK2B, ZNF474, INHA, ABCA12, LCE1B, AGXT2, RPS9, ASCC2, PACSIN1, ZNF552, CDH4, BIN3, EFCAB10, FRMD4B, FZD10, SMPD2, TMEM51, CYP27C1, ATG4D, HNRNPU, TM4SF20, MASP2, SVOP, INPP5D, OTUD7A, SDK2, RAB17, KCNA4, HTR1A, CAMSAP3, SCP2, COL28A1, ADAM29, CYP7A1, RDH10, CLK1, SLC27A5, APOLD1, PPFIBP2, ARHGEF10L, HNF1A, CFAP46, ST3GAL5, NKD2, OPALIN, EPHX1, CEACAM20, PLEKHG1, BLCAP, LCAT, CLTRN, PCNX2, CREB3L4, SERINC4, GPT2, LRRC66, C2orf66, RCOR3, PXN, B3GALNT1, DYDC2, TSPAN14, NDUFB8, WNT5A, ERG, SLC27A4, LYRM9, MIA2, FLT1, RPL4, UBA7, PRSS53, RPS27, CFAP221, CRIPTO3, CCDC190, WDR97, NDUFS7, ACSL1, PTPN3, ATP5F1D, GSTO1, ZNF44, FCAMR, TVP23C, SPMIP5, MT4, FANCL, RHPN1, PLEKHG6, SLC5A8, RPS6, PAPSS1, CYB561, RAPGEF3, LCE1F, LCE2D, MOG, BBOF1, OR51E2, UGP2, SPP2, ACAD10, CFTR, GABRA1, UNC13C, GRIK2, ACOT1, NMUR2, KIAA1217, CFAP73, ADGRF1, FGF8, HES1, GPC1, TPRN, PHLPP1, FMO4, PLEKHD1, RAI1, SESN1, CLK3, RPL13A, IL36R, IGBP1, RPL18, LAMC2, MTLN, LRRC4, UBB, CYP4A22, MIF, SLC22A6, PABPC1L2B, RHBDL1, PLEC, CDK3, ZNF177, GSTP1, SERPINI1, AHRR, NRSN1, ARHGEF28, CXorf66, SLC29A3, IDNK, ABHD12B, VWC2, B3GAT2, ABCC2, TIPARP, MGARP, CPAMD8, RIPPLY1, CNKSR1, BTG4, SELENOP, TMEM175, KHDC4, IGFL1, SV2C, TTC9B, PITPNM3, IHH, SCUBE1, USP31, CTXN3, LCE3D, TRPT1, NDNF, KRT10, ZNF487, RASSF10, TKFC, ZNF83, ATOH1, GSDMC, ESRP2, MVK, KCNK1, LCE1D, STK36, DPP10, FKBP6, HIGD2A, TSPAN31, TRAPPC1, SLC25A6, SHROOM2, AURKC, ST18, CFAP90, CFAP300, CIMIP6, RHBG, TXNIP, KRT82, LGALSL, FUZ, MACROD1, PCDHGC5, OSBPL7, WFDC8, MDM4, LTB4R2, PIH1D2, SLC75A1, CASR, ARFGEF3, PLIN5, GPR27, LPAR1, TRIM74, BDH1, FBXO40, LGALS9C, HOXC12, CALCR, CETP, CLIC6, ZNF320, UGT1A6, DRICH1, MTRF1, RGS5, SLC28A1, C1orf53, IKBKB, NXPE2, LANCL3, ABCB6, DCAKD, ARMC3, MLXIPL, TNFRSF21, SGK2, TTLL9, TOM1L2, ZNF20, TNK1, SGSM3, PLXNB1, FAM163B, TPH1, MDGA2, ITGA8, RPLP0, AGER, ABHD11, ASPRV1, MUC5B, REM2, COX7C, C2orf81, LRIT2, CDHR4, CD1A, SNORC, EDA, AGPAT2, NQO1, PRXL2A, SMAD3, MCHR2, MSTN, PARP4, TMBIM1, HJV, UBAP1L, RPS14, TSNARE1, MNMIP1, ACTL10, SLC35E2B, SULT2A1, HORMAD2, WDR38, DPY19L2, HSD17B13, DCAF12L2, GPSM3, SHC3, ROPN1B, PRAMEF9, SPRY3, INTS6L, TLE4, SFI1, TP53INP1, LRRC17, PHYKPL, SLC22A12, CHST2, PRDX5, PHF21B, LRP5, CUBN, NUDT4, NTSR2, BMP4, ODAD3, EXD3, USP40, RGCC, IL36RN, PPARGC1B, SCRT1, TMCO5A, PIGR, THEM6, MMRN2, GPR160, SOSTDC1, ADGRA1, SLC48A1, SOX13, CCDC9B, CCL16, DNAH5, FGF20, MYL5, APOA5, ZBTB7A, PTGS2, CDK10, ALKBH7, PRR22, TBC1D3G, PCK2, ALG1L2, UNC79, ATG4B, TMED6, ANGPTL6, KRTCAP3, KRTAP5-8, EFR3B, BPIFC, PSD4, RBM20, CHMP2A, ACADVL, PLA2G2C, SLC25A34, LPCAT2, CRB3, TMEM54, LAMB4, PPP1R9A, KRT2, TCHHL1, OR10H2, NDUFA13, GATA5, DAAM1, YJU2, C20orf203, C11orf16, FGF13, SLC23A1, PRXL2B, COX4I2, CCNJL, CNGA4, PMM1, C4orf36, ADRB1, KLHDC1, P2RX4, QPCT, KDM8, LRRC23, PCED1A, LRAT, PTPRM, TSPAN6, MORN4, ARMH1, VWA3B, SYNPR, ZNF547, GBP3, SH3TC2, F2RL1, SLC25A15, TSC22D2, SPDYC, PTRHD1, SPAG11B, PYCR2, SPPL2B, DYRK1B, TNFRSF10C, SCAMP5, RNF208, ZNF763, SPIRE2, B9D2, AUTS2, PZP, ZNF580, PHLDB3, TMEM102, CRCT1, IRX3, SLC9A1, RDH5, ACOX2, NTN4, PWWP2B, SYN2, UBQLNL, SPATA24, PLXNB2, CLCN1, NOL4L, SMIM1, SCRN2, CDC50B, INPP1, RIPK3, PGGHG, FAM186A, LECT2, TMEM196, GDPD3, LIPN, CFAP263, DMRTC1B, PLA2G6, TNFSF13, PRR5L, EPS8L2, NGEF, ADAM32, FAM181A, GOLGA8A, KCNH8, ARHGEF19, ETV2, KCNK4, ACAD11, LBX2, PRKN, DYNLT4, CCDC24, FAM217A, ZNF596, POU2AF2, PIWIL1, PLD1, ASPDH, GNB5, PTPRU, F5, GTF2IRD2B, AFM, TFAP2C, ITM2B, SLC26A2, CCDC178, ABHD17C, SYT2, IL36G, ALOX12, TMC5, CHD3, FAT1, ZKSCAN7, RNF44, GABRB1, PPP4R4, NKPD1, FAM219B, CCL28, DNAJC4, CES2, MYO3B, MSH3, CYB5R1, SDR39U1, PF4, TAFA1, EFNA1, CORO1B, ACSM6, CFAP65, TMEM198, SLC13A5, FBXW4, CRAT, XBP1, ICAM2, RNASE4, PSCA, UROC1, PIGZ, RHBDF1, SEC16B, CLXN, SACK1H, SCTR, SARM1, AKR7L, PSORS1C2, SBSPON, PTPRN2, WDR49, RPSA, C1orf21, ZNF540, CFAP92, ZBTB48, ANKUB1, MMD2, WNK4, PLA2R1, SLC26A8, OGDHL, ZNF506, TRIM52, CEACAM1, INSC, SLC4A10, SGPP2, CACNA1S, RPS20, YPEL3, TNFAIP2, ACP3, CNTN6, ERBB3, TNFRSF10B, GJB4, LRRC43, LRRC39, LCE1E, CDSN, IQUB, CACNG2, ARVCF, ABCG1, COX4I1, LMNTD1, MYLK3, SELENOW, OR13A1, MAP3K5, TRAPPC5, SLCO1C1, LRTOMT, GCNA, B4GALT1, CAPN3, RASSF5, ZNF266, SACK1G, SPATA2L, BTBD8, CIB1, DIS3L2, ADAMTS19, THRSP, GUCY2C, CD200, DCXR, KLF5, ADRA2A, PCDHA9, TACSTD2, THAP4, FAH, CFAP77, AIG1, DNAAF3, CD46, CTSS, ZNF516, SLC10A2, IRS1, FEZF2, SLC10A5, WDR93, SERPINB11, NDP, JUNB, DNAAF4, LCE6A, HSPB3, LRP2BP, RDH16, ZNF513, ANK3, TEF, RP1, RPTN, KRT37, CEMIP2, ANKFN1, RIPOR3, SULT4A1, SHISA7, GSTT1, TMEM190, ACKR5, TGM6, DAB2IP, KCNC3, NEU4, MROH7, COL6A5, HDAC10, ARHGAP18, AGAP3, SLCO1A2, TMEM205, NHS, LDLRAD1, ZNF175, SLCO1B3, CFAP157, ERBB2, SMPD3, DNALI1, COX5A, APOL2, CBLN4, REG3A, CARNS1, TBC1D3, HSF4, FAM229B, NR2F6, HFE, PGPEP1, SIGIRR, HNF4A, USH2A, MMP24, SLC25A48, PROZ, TMEM79, UPK3BL1, SLC5A10, PICK1, AP3M2, SCN11A, DNAJC10, ABO, ZNF429, TCEA2, CLVS2, KRT40, SLC51B, ZNF155, MTHFD1, ACVR2A, FSIP1, HSH2D, STXBP6, DOCK6, PHYHIP, KRT34, FBXL8, TMEM179, CNTNAP4, SNTG1, FOXH1, F9, SPATA20, ODAD1, TEN1, NDUFC1, STAR, BTG2, MVB12B, CTAGE4, ABHD6, NPHP1, FOLR1, PRKAG3, SLC26A7, RHOT2, NDUFAF3, FHDC1, NR1I3, TFF2, GMPR, FGF19, LDB1, LRRC8A, FOXB1, GDF3, LGALS3BP, TMEM129, CAMK2N1, SCGB2A2, CABLES1, TLE5, FHIP2B, TMEM181, MCRIP2, C1orf210, RHBDL2, DNAAF8, AGAP5, MROH9, ATP10D, KNG1, GRIP1, MORN3, DGKQ, MYO1H, TMEM219, ZNF69, ACSBG1, TEX264, NLRP1, TEKTIP1, ZBTB18, DCDC2B, FNDC11, IL38, CLVS1, ZSCAN4, ABR, CUL9, ALCAM, GNRH1, GJA9, SH2D3A, CHRNB4, PPP1R13B, KPLCE, SYTL2, GSAP, ATG16L2, MICAL2, RAB11A, EML2, ADAP1, EFCC1, ZNF774, TEKT3, JPH1, SLC25A27, ZNF443, KRTAP5-10, ZNF432, SLC45A4, TOLLIP, B3GAT1, IQCH, RAB38, KLHL31, ZNF846, GALE, NRN1L, ACOT2, ZC3H12B, ACSM2A, CT83, HEPHL1, ATP4B, RPL14, SETMAR, PHLDA3, SLC6A7, AKAP3, SLC6A3, CYP8B1, ARHGEF16, CIMIP2B, LIPE, TMEM235, COL27A1, PDE10A, SYK, THAP3, ZNF626, ELOB, PPP1R42, C6orf136, LYNX1, EXOC6B, LDHB, CAPN10, SRRM4, ANXA9, DNAI1, BEST4, FES, PTRH1, ID4, SNTN, GAL3ST2, MYO18B, TRAF5, ZNF19, GPR83, CPLX1, SLC67A1, RHOBTB2, KCNH4, VWA3A, NPAS2, NOP53, ALOX12B, SLC4A9, BHLHE41, DNAAF19, IGF2, DRC2, TTC23L, GARIN1A, SEC31B, MUC21, ATP11C, SAMD12, MRPS31, CSTPP1, UNC93B1, TLE6, AVPR1B, SPRR2B, LCA5L, DHRS12, ABCA5, TEC, POLI, CCDC125, SLITRK2, ADGRA3, ITIH2, ABHD1, ACER1, TSPAN10, SLC22A8, PAQR8, ZNF503, SLAIN1, GNPTG, WDR86, PIK3IP1, RPL39, SCML1, OR5M11, CFAP141, ERMARD, RGS17, SLC45A3, RANGRF, L3MBTL1, FRMD7, BBLN, C14orf180, MOB3C, CBX7, EPDR1, LRTM1, DOCK5, SMR3A, PYY, TMPRSS11B, LHPP, YJU2B, UNC5B, SLC35F1, ZNF319, MKNK2, TTR, MYG1, UGT2B15, BCL2L15, TMPRSS5, CFAP95, TNNC2, MATN1, SLC17A2, ARTN, ERICH5, CCDC7, MAOA, CCDC148, ZC3H12A, ARHGEF3, GOT2, RSPH9, C11orf87, CD9, AXDND1, MMP26, TM4SF5, DRC1, CD164L2, RHOV, ARID3C, RSRP1, ZMIZ1, TBC1D3B, RTP4, ZNF385A, MIP, ZNF524, CHST5, DRD1, BAIAP2L2, DRC11, SGF29, PPDPF, AKAIN1, PPP1R16A, SLC24A1, ZC2HC1C, ENOSF1, SFTPA2, SNAI3, NLRP9, THAP10, STRC, TMEM101, TRAK1, LCE2A, PRAMEF10, RAB40AL, GBP7, NRG2, PDE4C, RGL2, HRNR, TRIM2, ODAD4, EPHX2, GNRHR, DUSP7, LAMA5, VLDLR, FLACC1, UNC5CL, CBR4, NPAP1, KRT76, RPL28, NXPH1, SPRY2, LIMCH1, KCNRG, BPIFB2, CYP3A4, ERICH3, HIP1R, C17orf100, KRT15, BMERB1, FAM89A, MAP9, ZNF160, GRIN3A, RBM5, LZTS2, NT5C, SEMA3B, GOLGA6L10, UMODL1, ACADM, ANGPT4, NUDT14, UPK1B, NXNL2, GOLGA6B, LIN7A, MGAM2, GIMAP2, THOC6, ACOT12, ALPK1, ACSM2B, ANKRD66, ZDHHC1, CNN2, AMBP, C2CD4B, MZT2A, FLYWCH1, STK31, CIDEB, GAS2L2, MPIG6B, CXCL17, ITPRID1, CAMK1D, POLR1H, PLPPR1, ZNF837, CALML4, TEAD3, ADORA2B, ZNF610, PFN2, VASP, LCE2B, MAGI1, LRRC71, USP2, STN1, VILL, NEUROD6, MCTP2, APOF, GABRG2, IGFBP7, TPPP2, IGSF9, STEAP2, BTNL3, SPATA4, FXYD4, LCE1A, SAGE1, SPEF1, GRM8, STXBP5L, SACK1B, KDR, DNAI4, PERM1, CFAP210, BTBD9, MC4R, IL1A, SLC46A3, CEP290, FABP1, LRRC49, ANKZF1, TMC1, SLC10A1, FOXD4, MOBP, ATP8A2, ARRDC1, NDUFA1, FAM86B1, DNAAF11, PARD6G, SPAG8, SULT1C4, PNLIPRP2, CDRT4, LRFN2, SPRED2, TMEM116, GRM1, FUT5, TRAPPC6A, PCYT1B, MAN2C1, IKZF2, CACNA2D3, PIP, TMEM86B, CA1, MTMR7, CAPS2, PLXNB3, NUTM2F, DNAH10, SWSAP1, REG4, CYP2B6, NSUN6, TMBIM4, RPL6, ACCS, C6orf52, TAT, TMEM37, FOXN4, TMEM204, ORMDL3, FZD8, SLC22A7, EFHD2, IVD, ZNF205, TFEB, ROGDI, TBX2, FAM9B, SMOX, HIGD1B, ZNF608, GABRA5, DISP1, MTCL1, TUBG2, GSTK1, SLC37A1, CHGB, LUC7L3, PFKL, TMEM72, MYT1L, RPS15, NPIPB5, ITLN1, DAB1, FRMD1, COLGALT2, HSD17B1, CAPN15, PGLS, CYP4Z1, S1PR5, NUDT12, RNF126, LRTM2, HEXD, NME3, AGAP6, PRICKLE3, TSPAN12, EHHADH, GEMIN8, DNAH1, SELENOO, KCNAB3, NRG4, VEGFA, ADAD2, PRR18, PRAC2, RPL19, FLOT2, CYP2A13, KRT80, MYO5C, ADGRG7, SLC35G5, PLXNA2, TRIM8, ARPC3, GUCA2A, CLDN15, RIMS2, TBC1D3H, WDR90, PHYHIPL, HHLA2, C8orf82, SERPINB12, TMX4, STYK1, SOX17, ALPG, CALCRL, NRGN, KCNS3, ATP8B1, ZNF425, SRGAP3, CCDC17, COL4A6, CTF1, OTC, FOLH1, ATAD3C, PLEKHH3, DOP1A, TMEM253, WFDC13, EPCAM, TTLL3, KLHL29, NDST4, ZAN, CFAP47, TXNRD2, ID2, GKN1, SP6, ARSL, HDHD3, GJA5, SERPINC1, ZSCAN1, RIPK4, RAI2, KRTAP3-1, TAFA5, TTLL13, SCNN1A, TMEM134, IGFALS, TMEM144, ABLIM3, APOBR, PGLYRP4, LHX5, PNISR, CFAP206, IGFBP6, MIGA2, ZNF33B, ITGB4, GGT7, ACY1, DUSP28, SLC22A25, HOMEZ, TEKT5, MYCBPAP, DYNLT2, TNNI1, CATSPER1, BFSP1, TCTN1, DDI2, FIG4, NRG1, RILPL2, CC2D2A, KRTAP5-7, CLIC3, CHST4, CRIP2, TCIRG1, SLC4A4, RSPH14, PRG2, BAAT, CCDC40, CATSPERZ, STX18, REX1BD, PAMR1, KHDRBS2, ZNF10, POU2F1, CHCHD5, AVPI1, RGN, CACNA1C, SH2B1, NDUFA3, MOGAT3, DNAI7, MOGAT1, LRIT3, LYPD5, LDB2, NKAIN3, CDH22, CGB7, HSFX2, RASL10A, HHIP, GIPC1, PABPC1L2A, ENTREP1, MORN1, GSDMB, PTPRS, NPEPL1, SPATS1, NRAP, TENT5C, SLC26A5, GALNT7, CYGB, TLR3, ZNF597, KL, FOXF1, SH3TC1, COMT, AADAC, MAPRE3, TPCN1, MPG, KLK13, CA5A, LCN15, SLC46A2, PLGLB2, AMER3, HBEGF, CFAP43, SDR42E1, RABEP2, TUBGCP6, MIER2, AKAP14, GLRA3, HOATZ, STPG1, TMEM231, ATF7IP2, OR1F1, KRT20, PGAP1, CHIA, COX6A1, STAT6, ZNF446, PLCB4, EPPIN, ANTKMT, TNR, PLEKHA5, TTLL1, FCRLB, PPARG, SLC25A47, TMEM8B, SSH3, HEXIM1, RXRA, POLR2J2, CNNM1, NDUFA7, ARSH, SERPINA12, SEMA3F, SLC22A24, TRPV4, ZMYND8, UNC5D, S100A6, CATSPER2, PLEKHG3, NEUROD2, DNM2, CLDN23, CTAGE1, LZTS3, DOC2A, ANXA8L1, CFHR4, CASP14, RILP, PRAMEF11, CROT, TMEM62, SP7, SLC17A1, SEC14L4, KCNJ1, LRRC10B, TCF7, EDN2, CABCOCO1, PSD3, HTR1E, FAM149A, SEZ6L2, RSPH10B2, PLIN1, TAL1, COX5B, COBLL1, ELP3, COXFA4L2, TBCK, A4GALT, HYDIN, ELFN1, CCDC13, FBXW10B, PAX8, RIIAD1, DCST2, MYLIP, ACTL6B, ADGB, SPSB3, CYYR1, NKTR, USHBP1, RASSF7, PROC, CYP2E1, TMEM89, ZSCAN9, SHROOM4, OFD1, ENTREP2, SPX, PNMT, DRC3, TMEM212, CYB5A, BNIPL, RPS2, CCDC57, DRC7, MUC7, GPR21, CCDC157, LMNTD2, LEF1, BLNK, OR10H1, WFS1, TSSK1B, FUT9, MGAM, TMC7, LENG8, PIK3C2B, SPINK6, FMO3, TFB1M, EME2, HTR5A, CCRL2, HECW2, RASD1, KCTD16, BIK, GPX1, WDR27, SRD5A3, CLCA1, ST8SIA3, MINDY4, PJVK, ITGA10, IL5RA, LRATD1, TMEM259, SIAH3, CIMIP5, ESX1, TSPAN13, GPR61, OGT, CCNT2, KNCN, KLHL34, SEMA6A, ARMC2, UGT2B28, NAT2, SERPINA6, SARDH, ACSL4, ZNF302, ZNF414, CNDP1, TMEM220, MYOM1, LRRC31, DECR1, GOLM1, MYOZ2, PRAMEF4, DNAJC17, CRTC1, ZNF737, TRIB2, CFHR5, FAM162A, COLEC11, KRTAP5-1, TUBB8, ACMSD, TRAF3IP2, CCDC196, TPK1, DPCD, PPIF, SCGN, FGF9, VSIG1, AKAP19, TMT1A, EMP2, SLC5A11, HRG, FAM162B, OTOP2, TSPAN1, ANKRD37, SYCE1L, MMP13, GPR15, DEFB132, ELF3, PLA2G4A, CATIP, C1QL3, ADAMTSL5, MAST4, CASKIN1, RETREG1, FGF3, NXPE4, ATP1A4, TMEM91, SPHKAP, RPLP1, SLC20A1, FAM153A, TGFBR3, LIPM, ZNF792, SLC6A18, ZNF662, SLC40A1, MMP7, BACE2, FOXD4L6, CHRNA7, HSBP1L1, ABHD14B, LURAP1L, EDARADD, CFAP161, LHFPL7, CCNL2, FIBCD1, DRC12, EIF4E1B, DIO1, RBFOX1, GALNTL6, ARGLU1, OSBP2, KDF1, KPRP, ME3, PKLR, NOL12, BEST3, DLGAP2, SESN3, HGFAC, ETFDH, MMP15, GRAMD2A, PAM16, PGLYRP2, DNAI3, INSM2, CTDSP1, SLC22A10, CFAP251, PGRMC1, GLI4, ADSS1, ZNF440, ZNF784, GRHL1, REG1B, CIMIP1, TNK2, LPCAT4, RFX2, MRGPRX2, SLC23A2, MED11, FOXL1, BLOC1S1, CLDN17, TMEM132D, MATCAP1, SERF2, GSTA4, PRKCD, APOBEC4, TTC36, SH3BGRL3, RAB11FIP1, RNASE10, KCTD14, ABCC8, PPBP, SERPINI2, ZNF366, HSD3B1, NANS, EGFL8, DNAAF9, SLC26A1, ZCCHC12, ATP1B3, ODF2L, OIT3, SCGB1D2, RAB40C, GABBR1, GLYAT, FBXO15, LHX3, FAAH2, GOLGA6L9, RTP3, CFAP276, DELE1, FCN2, DNAH9, ZNF222, BCAT2, TRIML1, FARP2, MEIS2, PWWP3B, ABCC12, E4F1, CXXC1, PARP3, PLEKHG7, SPA17, TPBG, HSD11B2, TTC22, CFAP58, IFT27, SLC44A5, CATSPERD, GCNT2, LHFPL1, IRX2, SCAP, RPRM, DEF6, EVX1, MFSD6L, GPR78, SCNN1D, ASB13, ZG16, PIK3R1, NAT8, IFT140, ZNF814, TRIOBP, KRT13, MBOAT7, RAB6B, SMAD9, CYP26A1, MARVELD3, TTLL10, TPPP, ACOT11, PMEL, TRIM34, EPOR, GYPA, SLITRK1, OR10H5, ATP1B1, PATZ1, LCE3E, EDA2R, ATXN7L2, MRNIP, TRIM13, TMEM114, SPTLC3, TREX1, APOC4, FRY, CIAO3, PPIL3, TSGA10IP, RCBTB2, NEU2, LCE2C, MBL2, DAZ1, ZNF561, HRH3, ST3GAL1, GARNL3, ZNF502, CACNG3, VEGFC, PLA2G4D, KCTD4, GRAP, HMGN5, RPL29, TIGD2, CRYL1, MAP2, CFAP52, PNLIPRP3, GJA4, GJA1, C22orf15, RIBC1, CHST9, ACYP2, INKA1, KCNK15, ST6GALNAC1, GLYATL3, DNMT3L, ATG9B, ALOX5, TRABD, CPB2, HSPB1, CAPSL, ARHGAP44, ZNF132, GAST, MRPL54, MACROH2A2, SLC25A35, DLC1, ZNF90, ZSWIM6, PRKG2, CDH8, PLEKHA7, DRC5, SLC22A23, WNT4, RNPEPL1, LPIN3, TYSND1, APBA1, MSRA, NYAP2, BCL2L10, CPEB2, IL17C, KANK1, CIMAP1C, DLL4, NR4A1, TOP1MT, GSTA2, SCART1, SLC61A1, ZNF439, DLGAP1, FGL1, AMPD3, GABRA4, BCO1, CFAP100, ANXA8, ARV1, NAPA, AQP8, EPB41L4A, TMEM86A, ST3GAL4, CHCHD10, RTL4, SYCE1, UGT2B11, MADCAM1, NT5C1A, MSX1, RSPH1, RD3, ALPI, TSPO, CAPN5, KRT79, ZNF692, TPT1, CDH3, SIGLEC15, DGCR6, LEAP2, NT5E, TMCO4, LRRC74B, CDK18, SOX14, RAB15, C10orf105, NEUROD4, CRYGS, ZFP2, PBLD, HSD17B3, RBM6, GPR55, SORD, MZF1, TSPAN7, HBA2, C3orf62, MTUS2, RASL11B, CFAP54, CFAP68, SLC52A3, CBY2, ZNF648, MORN2
